Paper: PMC5275751
Gene lists read by software from the paper's tables and supplementary files (Rummagene). Names were converted to human gene symbols, whatever the organism studied; row order is not kept.

Column: v1.xml-Table_2-Gene
Genes (6): GC, CYP27A1, SNW1, RXRG, RXRA, NCOA3
